Paper: PMC8477535 (part 17 of 25)
Gene lists read by software from the paper's tables and supplementary files (Rummagene). Names were converted to human gene symbols, whatever the organism studied; row order is not kept.

Column: 12943_2021_1419_MOESM22_ESM.xlsx-Clustermarker-Gene
Caption: nonlesional vs. lesional MF, being essentially absent in healthy control skin (Fig. S8A-C, Table S**21**)  Additional file 22: Table S21
Genes (210): A2M, ACKR1, ACTA2, ADH1B, ADIRF, APCDD1, APOD, APOE, AQP1, AQP3, ASPN, AZGP1, BIRC3, C1QA, C1QB, C1QC, C1S, C1orf54, C3, CALD1, CALML5, CAVIN2, CCL13, CCL14, CCL17, CCL18, CCL19, CCL2, CCL21, CCL22, CCL26, CCL4, CCL4L2, CCL5, CCN5, CCR7, CD1C, CD3D, CD3E, CD52, CD69, CD74, CD83, CEBPD, CENPF, CFH, CLDN5, CLEC14A, COCH, COL17A1, COL18A1, COL1A1, COL1A2, COL3A1, COL5A2, COL6A1, COL6A2, COL6A3, COL6A5, COMP, CORO1A, COXFA4L2, CPVL, CRABP1, CST3, CST7, CXCL12, CXCL13, CXCL14, CXCR4, DCD, DCN, DCT, DMKN, DST, DSTN, DUSP2, F13A1, FABP4, FABP5, FBLN1, FCER1A, FOLR2, FSCN1, FTH1, FTL, GNG11, GNLY, GPM6B, GZMA, GZMK, H2AZ1, H4C3, HLA-DPA1, HLA-DPB1, HLA-DQA1, HLA-DQB1, HLA-DQB2, HLA-DRA, HLA-DRB1, HMGB2, HMGN2, ICAM2, IGFBP3, IGFBP6, IGFBP7, IL1B, IL32, IL7R, IRF8, JCHAIN, KIT, KRT1, KRT10, KRT14, KRT15, KRT16, KRT19, KRT2, KRT5, KRT6A, KRT6B, KRT6C, KRTDAP, LAMP3, LAT, LGALS7B, LTB, LUM, LY6D, LYVE1, LYZ, MCTP1, MFAP5, MGP, MITF, MLANA, MMP2, MMRN1, MS4A1, MUCL1, MYH11, MYL9, NFKBIA, NHERF2, NKG7, PECAM1, PERP, PI16, PIP, PLP1, PLVAP, PMEL, POSTN, PPFIBP1, PRR4, PTGDS, PTPRC, PTPRCAP, RAMP2, RAMP3, RCAN1, RERGL, RGS1, RGS16, RGS5, RNASE1, S100A1, S100A14, S100A2, S100A7, S100A8, S100A9, S100B, SAMSN1, SBSN, SCGB1D2, SCGB2A2, SELE, SFN, SFRP2, SOD2, SORBS2, SPARC, SPARCL1, SPP1, STEAP4, STMN1, SYT8, TAGLN, TFF3, TFPI, TM4SF1, TNC, TNFAIP6, TOP2A, TPM1, TPM2, TSC22D3, TSPAN7, TUBA1B, TXN, TYR, TYROBP, TYRP1, UBE2C, VWF, XCL1, XCL2, ZFP36

Column: 12943_2021_1419_MOESM23_ESM.xlsx-C0_FB-1-Unnamed_0; 12943_2021_1419_MOESM23_ESM.xlsx-C0_FB-1-Gene
Caption: chemokines CCL17 and CCL18, LTB, and TMSB4X (Thymosin beta-4) compared to nonlesional MF (Table S**22**)  Additional file 23: Table S22
Genes (367): A2M, ABCA8, ABRACL, ACTB, ACTG1, ACTR3, ADAMDEC1, ADD3, ADH1B, ADIRF, AHNAK, AHNAK2, ALDH1A1, ALDOA, ANG, ANGPTL1, ANXA1, APOC1, APOD, AQP3, AR, ARHGDIB, ARL6IP1, ARL6IP5, ARPC1B, ATF3, ATP5F1D, ATP5F1E, BEX3, BHLHE40, BLVRB, BRD2, BST2, BTG2, C1QTNF7, C7, CADM3, CAVIN3, CCDC146, CCDC80, CCL13, CCL17, CCL18, CCL19, CCL26, CCL5, CCL8, CCN5, CD34, CD52, CD74, CD81, CD82, CD99, CDKN1A, CDKN1C, CEBPD, CES1, CFD, CFH, CFL1, CHN1, CHRDL1, CILP, CKB, CLEC3B, CLU, CNN3, COL18A1, COL1A2, COL4A1, COL4A4, COL6A1, COL6A2, COL6A3, COL6A5, COL6A6, COMP, COPS8, CORO1A, CORO1B, COX5A, CP, CRYAB, CSRNP1, CST3, CTSB, CTSC, CTSH, CTSS, CXCL12, CXCL2, CXCL3, CXCL9, CYBA, CYBRD1, CYP7B1, DBN1, DCN, DDAH2, DDIT3, DDX24, DIO2, DMKN, DNAJA1, DNAJB1, DSP, DST, ECM2, EGLN3, EGR1, EID1, ELN, ENO1, EPAS1, EPB41L2, EPHB6, EPHX1, ETHE1, FABP5, FBLN1, FBLN2, FCGRT, FGF7, FHL1, FKBP1A, FOS, FOSB, FTH1, FXYD1, G0S2, GADD45B, GALNT15, GAPDH, GAS6, GEM, GFRA1, GMFG, GPC3, GPM6B, GPNMB, GPX3, GSN, GSTM2, GSTM3, GSTM5, HAPLN3, HCFC1R1, HES1, HIF1A, HLA-DPA1, HLA-DPB1, HLA-DQA1, HLA-DQB1, HLA-DRA, HLA-DRB1, HLA-F, HMGN1, HPGD, HSP90AA1, HSP90AB1, HSPA1A, HSPA1B, HTRA1, ICAM1, ID2, ID3, ID4, IER3, IFI27, IFI44L, IFI6, IFITM1, IGFBP5, IL18BP, IL32, IL4I1, IRF1, ITIH5, ITM2A, JUN, JUNB, KITLG, KLF4, KMT2E, KRT1, KRT10, KRT15, KRT16, KRT2, KRT6A, KRTDAP, LAMP1, LAP3, LAPTM5, LDAF1, LDB2, LDHA, LEPR, LGALS3, LGALS7, LGALS7B, LHFPL6, LIMD2, LRP1, LSP1, LTBP4, LUC7L3, LY6E, MAFB, MAMDC2, MAP1B, MDK, MFAP4, MGP, MIF, MME, MMP14, MOXD1, MRPL41, MRPS6, MSC, MT-CO1, MT-ND3, MT-ND4L, MT-ND5, MT1E, MT1M, MT1X, MT2A, MX1, MYADM, MYDGF, NEGR1, NFIC, NFKBIA, NFKBIZ, NNMT, NPM1, NR3C1, NR4A1, NUMA1, NUPR1, OGN, OLFML1, OLFML3, OMD, OSR1, P4HB, PABPC1, PDE4D, PDGFRL, PDIA6, PDK4, PDPN, PEBP1, PFN1, PGAM1, PHGDH, PI16, PID1, PKM, PLAC9, PLSCR4, PLXDC2, PNKD, PODN, POMP, POSTN, PPA1, PPDPF, PPL, PPP1CA, PPP1R10, PPP1R15A, PRELP, PRSS23, PSAP, PSMB10, PSME2, PTN, PTPRC, PTPRCAP, RAB13, RBM3, RBP5, RCN1, RGS16, RNASE1, RNASE4, RPL13, RPL27, RPL39, RPL4, RPS20, RPS27, RPS29, RSRP1, S100A10, S100A2, S100A7, S100A8, S100A9, SAT1, SCAND1, SCARA5, SEC62, SELENOP, SELENOW, SEPTIN7, SERPINB4, SERPINE2, SERTAD1, SLC25A5, SLC29A1, SLC39A8, SLC5A3, SLIT3, SLPI, SOCS3, SOX4, SRGN, STEAP1, STEAP4, SUB1, SYNGR2, TAGLN2, TAPBP, TCF12, TCF25, TCF7L2, TENT5A, TGFBI, TGFBR3, THBS2, THY1, TIMP1, TIMP2, TIMP3, TKT, TMSB4X, TMT1A, TNC, TNXB, TPM4, TPPP3, TPT1, TSC22D3, TUBA1A, TUBA1C, TXNIP, TYMP, TYROBP, UBB, UBC, UBD, UQCRFS1, VAMP5, VAT1, VCAM1, VDAC1, VIT, WARS1, WASF2, WSB1, ZBTB20, ZFP36

Column: 12943_2021_1419_MOESM23_ESM.xlsx-C1_TC-1-Unnamed_0; 12943_2021_1419_MOESM23_ESM.xlsx-C1_TC-1-Gene
Caption: chemokines CCL17 and CCL18, LTB, and TMSB4X (Thymosin beta-4) compared to nonlesional MF (Table S**22**)  Additional file 23: Table S22
Genes (267): ACTN4, ADGRE5, AHNAK, AHR, AKAP13, ALOX5AP, ANXA1, ARGLU1, ATF5, ATP2B1, ATP2B4, ATP5F1C, ATP5F1D, ATP5MF, ATP5MG, ATP5MJ, BTG1, BTG2, CARHSP1, CAST, CCDC107, CCL5, CCR6, CCR7, CD248, CD69, CD74, CDC42EP3, CDKN1A, CHURC1, CLU, CORO1B, COTL1, COX16, COX6C, COX7C, COX8A, COXFA4, CPM, CREM, CSRNP1, CST7, CTLA4, CTSL, CTSW, CXCL13, CXCR4, CXCR6, CYBA, DDIT4, DGKA, DIAPH1, DMKN, DNAJA1, DNAJB1, DNPH1, DSP, DUSP1, DUSP2, DUSP4, EEF1D, EGLN3, ELOB, EMD, ENO1, EPHX2, EWSR1, EZR, FBLN7, FBXO32, FCMR, FKBP8, FOS, FOSB, FUS, FYB1, GATA3, GEM, GIMAP4, GIMAP6, GIMAP7, GLIPR1, GLUD1, GMFG, GPX4, GTSF1, GZMA, H1-3, H1-4, H3-3A, HACD1, HLA-DRA, HNRNPA1, HNRNPC, HNRNPK, HPGD, HSP90B1, HSPA1A, HSPA1B, HSPA8, HSPH1, ID2, ID3, IFI27L2, IGFL2, IL2RA, IL32, IL7R, IQGAP1, ITGB1, ITM2B, JAK1, JAML, JUNB, KDSR, KLF6, KLRB1, KRT1, KRT10, KRT16, KRT6A, KRT7, LAT, LEF1, LGALS1, LGALS3, LGALS9, LIMD2, LMNA, LMO4, LPAR6, LRRFIP1, LSM7, MAL, MCL1, MDH2, MGST3, MRPL52, MT-ND2, MT-ND4L, MT-ND6, MT1E, MT1X, MT2A, MYADM, MYL12A, NCR3, NFKBIA, NICOL1, NINJ2, NKG7, NPM1, NR4A1, NR4A2, PASK, PDE4B, PERP, PGM2L1, PHLDA1, PHTF2, PIM2, PKM, PLP2, POLR2E, PPIA, PPP1R15A, PPP4C, PRDM1, PRDX1, PRMT1, PRNP, PSMB10, PTGER4, PTMA, PTPN6, RABAC1, RANBP1, RBPJ, RCBTB2, RCSD1, RGS1, RGS2, RHOH, RNF149, RNF213, RNPS1, RPL10, RPL23, RPL23A, RPL27, RPL27A, RPL31, RPL35, RPL36A, RPL37, RPLP0, RPLP2, RPS15, RPS15A, RPS16, RPS17, RPS18, RPS23, RPS24, RPS25, RPS26, RPS27, RPS29, RPS4Y1, RPS5, RSBN1, S100A2, S100A4, S100A6, S100A7, S100A8, S100A9, SAMSN1, SAT1, SCAND1, SEC61G, SELENOH, SELENOK, SELENOM, SELL, SEPTIN6, SERTAD1, SIRPG, SLAMF1, SLC2A3, SLC38A2, SLF1, SLIRP, SMCHD1, SMS, SNRPC, SNRPE, SPINT2, SPNS1, SRSF5, STK17B, STK4, STMN1, STOML2, TAGAP, TCF7, TENT5C, TIMP1, TMEM243, TMSB4X, TMX4, TNFAIP3, TNFRSF1B, TNFRSF4, TNFSF14, TSC22D3, TSPYL2, TUBA4A, TUBB4B, UBC, UBE2I, UQCR10, UQCRC2, ZFP36, ZFP36L2, ZNF331, ZYX

Column: 12943_2021_1419_MOESM23_ESM.xlsx-C2_FB-2-Unnamed_0; 12943_2021_1419_MOESM23_ESM.xlsx-C2_FB-2-Gene
Caption: chemokines CCL17 and CCL18, LTB, and TMSB4X (Thymosin beta-4) compared to nonlesional MF (Table S**22**)  Additional file 23: Table S22
Genes (269): ABL2, ACTA2, ADAMTS1, ADD3, ADH1B, ADM, AKR1C1, ALDOA, ANG, ANGPTL1, ANTXR1, AQP1, AR, ARHGDIB, ARID5B, ARPC1B, ATP5F1E, BST2, C1QTNF1, C1QTNF7, CADM3, CAPS, CAVIN3, CCDC146, CCDC80, CCDC85B, CCL18, CCL19, CCL2, CCL26, CCN1, CCN2, CCN5, CD44, CD47, CD74, CDO1, CES1, CFB, CFH, CHRDL1, CILP, CITED2, CLEC3B, CLU, CNN3, COL15A1, COL1A1, COL1A2, COL6A5, COL6A6, COMP, COX7A1, CP, CPB1, CPE, CPQ, CPZ, CRYAB, CST3, CTSB, CTSC, CTSK, CTSL, CYBA, CYBRD1, DBN1, DCN, DDX24, DIO2, DKK3, DMKN, DNAJB1, DSP, ECM2, EFEMP1, ELN, EMP1, ENO1, EPHX1, FABP5, FAM180B, FBLN1, FBLN2, FBN1, FCGRT, FGF7, FHL1, FHL2, FKBP1A, FKBP7, FOSB, FXYD1, GADD45GIP1, GAPDH, GAS6, GFRA1, GPNMB, GSTM3, GSTM5, HAS1, HIF1A, HLA-DPA1, HLA-DPB1, HLA-DRA, HLA-DRB1, HMGN1, HPGD, HSP90AA1, HSP90AB1, HSPA1A, HSPA1B, HSPB6, HTRA3, ID2, IER3, IGFBP4, IGFBP5, IGFBP6, IGFBP7, IGSF10, IL32, IRF1, ITGAV, ITIH5, ITM2A, ITM2B, KRT1, KRT10, KRT15, KRT16, KRT2, KRT6A, KRTDAP, LDHA, LEPR, LGALS3, LGALS3BP, LGALS7, LGALS7B, LMAN1, LMCD1, LOXL2, LTBP4, LUC7L3, MAMDC2, MATN4, MDK, MEDAG, MFAP2, MGLL, MGP, MIF, MME, MMP14, MMP2, MRPL41, MRPS6, MT-ATP8, MT-CO2, MT-ND3, MT-ND4L, MT-ND5, MT1A, MT1E, MT1M, MT1X, MT2A, NABP1, NAMPT, NCOR2, NNMT, NR4A1, NUCB2, NUPR1, OGN, OLFML3, OMD, PCOLCE2, PDE4D, PDGFRL, PDK4, PDPN, PENK, PFN1, PHGDH, PI16, PKM, PLA2G2A, PLIN2, PLPP1, PLTP, PNRC1, PPDPF, PRG4, PROCR, PRSS23, PSAP, QPCT, RCN1, RGCC, RHOB, RNASE1, RNASE4, ROMO1, RPL10, RPL13A, RPS20, RPS27, RPS29, RUNX1, S100A2, S100A4, S100A7, S100A8, S100A9, SAT1, SCAND1, SCARA5, SELENOP, SELENOW, SEMA3B, SEPTIN7, SERPINE1, SERPINE2, SF3B2, SFRP1, SFRP4, SGCA, SGK1, SH3BGRL3, SLC29A1, SLC2A3, SLC39A8, SLPI, SOD2, SOD3, SOX4, SPOCK1, SRGN, SRPX, SSPN, STEAP1, STEAP4, STMN2, TAGLN, TENT5A, THBS1, THY1, TIMP2, TMSB4X, TNC, TNFAIP6, TNFRSF12A, TNFRSF1A, TPM1, TPM4, TPPP3, TSPAN4, TSPAN8, TUBA1A, TUBA1C, TXNIP, TYMP, UGP2, UQCRFS1, VASN, XBP1, XG

Column: 12943_2021_1419_MOESM23_ESM.xlsx-C3_TC-2-Unnamed_0; 12943_2021_1419_MOESM23_ESM.xlsx-C3_TC-2-Gene
Caption: chemokines CCL17 and CCL18, LTB, and TMSB4X (Thymosin beta-4) compared to nonlesional MF (Table S**22**)  Additional file 23: Table S22
Genes (390): ACTN4, ADAM19, ADGRE5, AHNAK, AHR, AKAP13, ALOX5AP, ANKRD10, ANKRD28, ANKRD37, ANXA1, AREG, ARGLU1, ARL4C, ARL4D, ARPC1B, ATF3, ATF5, ATP1A1, ATP1B1, ATP2B4, ATP5F1C, ATP5F1D, ATP5MC3, ATP5MF, ATP5MJ, ATP5PF, ATP6V0C, B3GNT2, BRD2, BTG1, CALM1, CAPN2, CARHSP1, CASS4, CAST, CCDC107, CCDC85B, CCL5, CCR6, CCR7, CD248, CD40LG, CD44, CD55, CD74, CD82, CD9, CDC123, CDK6, CDKN1A, CDKN1B, CELF2, CEMIP2, CIRBP, CLEC2B, CLU, CNBP, CNOT6L, CORO1A, CORO1B, COX8A, CPD, CPM, CREM, CRYBG1, CSRNP1, CST7, CTHRC1, CTSH, CTSL, CTSW, CXCL13, CXCR4, CXCR6, CYBA, CYTIP, DAZAP2, DDT, DDX3X, DDX3Y, DGKA, DMKN, DNAJA1, DNAJB6, DNPH1, DUSP1, DUSP2, EEF1D, EGLN3, ELF1, ELOB, EMD, ENO1, EPHX2, ERH, ETS2, EWSR1, EZR, FBLN7, FBXO32, FCMR, FGL2, FKBP1A, FLNA, FOSB, FOSL2, FTH1, FUS, FXYD2, FYB1, G3BP2, GABARAPL1, GEM, GIMAP4, GLA, GLIPR1, GLUD1, GLUL, GMFG, GNB2, GPCPD1, GPX4, GRB2, GTSF1, GUK1, GZMB, H1-3, H3-3A, H3-3B, HACD1, HERPUD2, HILPDA, HLA-DRA, HLA-F, HMGN2, HNRNPA1, HNRNPC, HNRNPK, HPGD, HSF1, HSP90B1, HSPA1B, HSPA5, HSPA8, ID3, IDS, IGFL2, IKZF2, IKZF3, IL10RA, IL13, IL16, IL32, IL7R, IL9R, INSIG1, IQGAP1, ITM2B, IVNS1ABP, JAK1, JUN, JUNB, JUND, KCNA3, KDSR, KLF6, KLHL42, KLRB1, KPNA2, KRT1, KRT10, KRT16, KRT6A, KRT7, KRT81, KRT86, KRTDAP, LAT, LDHB, LDLR, LEF1, LGALS1, LGALS3, LGALS9, LIMD2, LMBR1, LMNA, LMO4, LPAR6, LRRFIP1, LSM7, MAP1LC3B, MAP3K8, MBP, MCL1, MCM5, MCM7, METTL9, MRPL52, MT-ATP8, MT-CYB, MT-ND2, MT-ND6, MT1E, MT1G, MT1X, MT2A, MTSS1, MYADM, NBAS, NCOR1, NCR3, NDFIP1, NDUFA11, NDUFB3, NDUFS6, NFE2L2, NFKBIA, NICOL1, NKG7, NME1, NPM1, NR4A1, NR4A2, NR4A3, NT5C, OSBPL3, PASK, PBX4, PCSK1N, PDE4B, PDIA3, PER1, PERP, PFKFB3, PGM2L1, PHLDA1, PHTF2, PKM, PLEC, PLIN2, PLP2, PMAIP1, PNISR, POLR2E, PPIA, PPP4C, PRDM1, PRDX1, PRNP, PRRC2B, PSMA6, PSMB1, PSMB10, PTGER4, PTHLH, PTP4A1, PTPN6, PTPN7, RABAC1, RALGAPA1, RANBP1, RANBP2, RASGEF1B, RBPJ, RCBTB2, RCSD1, RGCC, RGS1, RGS2, RHOH, RNF125, RNF139, RNF149, RNF19A, RNF213, RNPS1, RPL10, RPL23, RPL23A, RPL27, RPL27A, RPL31, RPL35, RPL36A, RPLP0, RPLP2, RPS15, RPS15A, RPS18, RPS23, RPS25, RPS26, RPS4Y1, RSBN1, S100A2, S100A4, S100A6, S100A7, S100A8, S100A9, SAMHD1, SAMSN1, SCG2, SCML1, SDCBP, SELENOH, SELENOK, SELL, SEM1, SEPTIN6, SEPTIN9, SERP1, SIRPG, SLA, SLAMF1, SLC2A3, SLC75A1, SLC7A5, SMCHD1, SMS, SNRNP70, SNRPD1, SNRPE, SNRPG, SPINT2, SPNS1, SRSF5, ST3GAL1, STAM, STAT1, STK17B, STK4, SUB1, SUPT16H, SYAP1, SYNCRIP, SYNE2, TAF3, TAGAP, TARS3, TCF7, TENT5C, TESPA1, TGIF1, TIAM1, TIGIT, TIMM8B, TIMP1, TIPARP, TMEM243, TMPRSS11E, TMSB4X, TMX4, TNF, TNFAIP8, TNFRSF18, TNFRSF1B, TNFRSF4, TOB1, TOX, TRAF3IP3, TSC22D3, TSEN34, TSEN54, TSPYL2, TUBA4A, TUBB, TUBB2A, TUBB3, TUBB4B, UBA52, UBC, UBE2I, UBE2S, UGP2, UQCRC2, VDAC1, VPS37B, XBP1, XCL1, XCL2, YPEL5, ZBTB1, ZC3HAV1, ZFP36, ZFP36L2, ZNF331, ZYX

Column: 12943_2021_1419_MOESM23_ESM.xlsx-C4_KC-1-Unnamed_0; 12943_2021_1419_MOESM23_ESM.xlsx-C4_KC-1-Gene
Caption: chemokines CCL17 and CCL18, LTB, and TMSB4X (Thymosin beta-4) compared to nonlesional MF (Table S**22**)  Additional file 23: Table S22
Genes (495): A2M, ACKR1, ACTA2, ACTR2, ADAMTS1, ADIRF, ADRB2, AHNAK2, AKR1B10, ALDH2, ALDH3A1, ALDH3A2, ALKBH7, ANKRD37, ANXA5, ANXA8L1, AP2M1, APOD, APOE, AREG, ARHGDIA, ARHGDIB, ARL4A, ARL4D, ARL6IP1, ARPC1B, ARPC3, ATF3, ATOX1, ATP5F1E, ATP5ME, ATP5MF, ATP5MJ, ATP5MK, ATP5PF, ATP6V0C, AVPI1, BBLN, BNIPL, BSG, BTF3, BTG1, BTG2, BTG3, BZW1, C12orf57, C19orf33, C1QC, C1R, C1S, C3, CA2, CALU, CAP1, CAPNS2, CARHSP1, CASP14, CBR1, CCDC80, CCL18, CCL19, CCL2, CCL27, CCND1, CD151, CD52, CD55, CD59, CD63, CD74, CDC42, CDH3, CDHR1, CDKN1A, CFH, CFL1, CFLAR, CHP2, CIRBP, CKB, CKS2, CLDN1, CLEC2A, CLU, COL17A1, COL1A1, COL1A2, COL3A1, COL6A1, COL6A2, COL6A3, COPS9, CORO1A, CORO1B, COX4I1, COX6B1, COX6C, COX7B, COXFA4, COXFA4L2, CRABP2, CRYAB, CSRP1, CST3, CSTA, CTSB, CTSC, CTSK, CTSL, CXADR, CXCL12, CXCL14, CYBA, CYP3A5, DAPL1, DAZAP2, DCN, DDX21, DDX5, DEFB1, DEGS1, DLX5, DMKN, DNAJA1, DSC1, DSC2, DSC3, DSG1, DSG3, DSP, DST, DYNLL1, EEF1A1, EEF1B2, EEF1D, EEF1G, EEF2K, EFNA1, EGFR, EGLN3, EGR1, EIF3E, EIF3F, EIF3L, EMP3, ENO1, EPHB6, ERRFI1, EXOSC7, EXPH5, FABP5, FBXW7, FHL2, FLNA, FOSB, FTL, FXYD5, GABARAPL2, GADD45B, GATA3, GJA1, GJB2, GNG11, GOLGA4, GPNMB, GSN, GSTO1, GTF2B, H1-0, H1-4, H3-3B, H4C3, HBB, HERPUD1, HEXIM1, HIF1A, HLA-A, HLA-B, HLA-DMA, HLA-DPA1, HLA-DPB1, HLA-DQA1, HLA-DQB1, HLA-DRA, HLA-DRB1, HLA-DRB5, HLA-F, HMGN2, HNRNPA2B1, HNRNPM, HOPX, HSP90B1, HSPA2, ID2, IER3, IFI16, IFI27, IFI27L2, IFI6, IFITM1, IFITM2, IFITM3, IFNGR1, IGFL1, IGSF8, IL18, IL20RB, IL32, IRF1, IRF6, JUN, JUNB, JUP, KCNK7, KLC3, KLF10, KLF4, KLF5, KLK11, KLK8, KRT1, KRT10, KRT15, KRT16, KRT2, KRT6A, KRT6B, KRT6C, KRTCAP2, KRTDAP, LAMTOR4, LAP3, LAPTM5, LCP1, LDAF1, LDHA, LDHB, LGALS1, LGALS3, LGALS7, LGALS7B, LITAF, LMO4, LTF, LUM, LY6G6C, LYPD3, LYZ, MAFB, MAP1LC3B, MFSD2A, MGP, MMP2, MORF4L1, MRPL52, MSN, MT-ND3, MT-ND4L, MT-ND5, MT1E, MT1M, MT1X, MT2A, MT4, MUCL1, MVP, MYADM, MYC, MYH9, MYL12A, MYL9, NACA, NAMPT, NDFIP2, NDUFA1, NDUFA3, NDUFB1, NDUFB2, NFKBIA, NINJ1, NME2, NNMT, NOP10, NOP53, NOTCH3, NSG1, NUCB1, NUPR1, OVOL1, PARK7, PDCD4, PDIA6, PDLIM4, PDZK1IP1, PEBP1, PECAM1, PERP, PET100, PGAM1, PGK1, PHLDA2, PHYHD1, PKM, PKP1, PLK2, PLPP2, PLSCR1, PLVAP, PMAIP1, PMP22, POLR1D, POLR2L, POMP, PPDPF, PPIB, PPP1R10, PPP1R16A, PPT1, PRCP, PRR13, PSAP, PSMB10, PSMB9, PSME1, PSME2, PTGS1, PTP4A1, PTPRC, PTPRF, RAB14, RAB25, RAC2, RACK1, RAN, RHOA, RHOB, RHOG, RNASE1, RNF144B, ROMO1, RORA, RPL10, RPL10A, RPL11, RPL12, RPL13, RPL13A, RPL14, RPL15, RPL17, RPL18, RPL18A, RPL19, RPL26, RPL29, RPL3, RPL30, RPL38, RPL4, RPL5, RPL6, RPL7, RPL7A, RPL8, RPL9, RPLP0, RPLP1, RPN1, RPS11, RPS12, RPS13, RPS14, RPS15, RPS18, RPS19, RPS2, RPS24, RPS27, RPS27A, RPS29, RPS3, RPS3A, RPS4X, RPS4Y1, RPS5, RPS6, RPS7, RPS8, RPS9, RPSA, RSRP1, RSU1, S100A13, S100A14, S100A2, S100A4, S100A6, S100A7, S100A8, S100A9, SCGB2A2, SDCBP, SEC61G, SELENOM, SELENOW, SERF2, SERPINB1, SERPINB13, SERPINB2, SERPINB3, SERPINB4, SERPINF1, SERPING1, SERTAD1, SGK1, SH3BGRL3, SH3YL1, SLC25A6, SLC2A3, SLC38A2, SLIRP, SMDT1, SNRPF, SNRPG, SOCS3, SOD2, SOD3, SOX15, SPARC, SPARCL1, SPCS3, SPINT2, SPSB3, SQSTM1, SRGN, SRSF11, STEAP4, STMN1, STOM, SUB1, SYT8, TAGLN, TAGLN2, TAPBP, TCEA1, TCEA3, TECR, TENT5B, TFAP2A, TFAP2C, THEM5, TIMP1, TIPARP, TM4SF1, TMA7, TMED9, TMEM134, TMEM258, TMSB10, TMSB4X, TNC, TNFAIP3, TNFRSF18, TNFRSF19, TNFSF10, TOB1, TOB2, TP53AIP1, TPM3, TPPP3, TRIM29, TSPO, TUBA1B, TUBB, TUBB2A, TUBB6, TUFT1, TUT4, TXN, TXNDC17, TYMP, TYROBP, UBB, UBE2L6, UBL5, UBXN4, UQCR10, UQCR11, VCAN, VIM, VPS36, VSIG10L2, ZFP36L1, ZFP36L2, ZNF706

Column: 12943_2021_1419_MOESM23_ESM.xlsx-C5_FB_EC-Unnamed_0; 12943_2021_1419_MOESM23_ESM.xlsx-C5_FB_EC-Gene
Caption: chemokines CCL17 and CCL18, LTB, and TMSB4X (Thymosin beta-4) compared to nonlesional MF (Table S**22**)  Additional file 23: Table S22
Genes (695): A2M, ACAP2, ACTA2, ACTN1, ADAMTS1, ADAMTS4, ADGRL4, ADH1B, ADIRF, ADISSP, ADM, AEBP1, AHCY, AHNAK, AHNAK2, AKAP12, AKAP13, AKR7A2, ALOX15, ALOX5AP, ANAPC11, ANGPTL1, ANKRD12, ANP32B, ANXA1, ANXA11, AP1S2, AP2S1, APP, APRT, AQP3, ARF4, ARHGDIB, ARID5B, ARL4C, ARL6IP5, ARPC2, ATF3, ATF5, ATP1A1, ATP2B1, ATP5F1B, ATP5F1D, ATP5MC3, ATP5ME, ATP5MK, ATP6V0B, ATP6V0C, B2M, B3GNT2, BACE2, BAG1, BAG3, BANF1, BCAM, BCL3, BGN, BIRC3, BRD2, BRI3, BTG1, BTG2, BTG3, C11orf96, C15orf61, C5AR1, CALR, CALU, CAPG, CAPN2, CAST, CAVIN2, CAVIN3, CCDC80, CCDC85B, CCL11, CCL13, CCL17, CCL19, CCL2, CCL21, CCL23, CCL24, CCL26, CCL4, CCL4L2, CCL5, CCN1, CCN2, CCNL1, CCT3, CD2, CD302, CD34, CD3E, CD44, CD47, CD55, CD63, CD8A, CD9, CDKN1A, CDKN1C, CEBPB, CEBPD, CES1, CFAP97, CFD, CFL1, CGNL1, CHCHD10, CHCHD2, CHD1, CHRDL1, CIAO2A, CILP, CKB, CLDN5, CLEC10A, CLEC3B, CLTB, CLU, CMTM3, CMTM7, CNN1, COL15A1, COL1A1, COL3A1, COL6A1, COL6A2, COL6A3, COL6A5, COL6A6, COLEC12, COMMD6, COMP, COTL1, COX7A1, COX7B, COXFA4L2, COXFA4L3, CP, CPQ, CPVL, CREG1, CRIP1, CRTAP, CRYAB, CSF1, CSF3, CSRNP1, CSRP2, CST3, CSTB, CTHRC1, CTSA, CTSB, CTSF, CTSK, CTSW, CXCL10, CXCL12, CXCL14, CXCL2, CXCL3, CXCL9, CYB5R3, CYBA, CYC1, CYP26B1, DBN1, DDAH2, DDIT4, DDX24, DEK, DIAPH2, DNAJA1, DNAJB4, DNAJC1, DNPH1, DPT, DPYSL3, DST, DSTN, DUSP1, DUSP2, DUSP23, DUSP4, DYNLL1, EBPL, EDF1, EEF1A1, EEF1B2, EEF1G, EEF2, EFEMP1, EGR1, EIF3E, EIF3F, EIF3L, EIF4A3, ELAVL1, ELN, EMP1, ENG, ENO1, EPAS1, EPHX1, EPN1, ERRFI1, ETS2, EZR, F10, F13A1, FABP4, FABP5, FAM107B, FAM50A, FAU, FBLN1, FBLN2, FBP1, FCGRT, FGF7, FGFR1, FGL2, FHL1, FILIP1L, FKBP1A, FKBP9, FNBP1, FOLR2, FOS, FOSB, FOSL1, FRMD4B, FTH1, FTL, FYB1, G0S2, GADD45B, GADD45GIP1, GAS6, GEM, GGT5, GLDN, GLUD1, GNAS, GNB2, GNG10, GNLY, GNPTG, GPM6B, GPNMB, GRINA, GRN, GSN, GTF2B, GTF3C6, GUK1, GZMA, GZMK, H1-0, H1-10, H2AZ2, H3-3B, H4C3, HAS2, HEBP1, HERPUD1, HES1, HEXB, HLA-C, HLA-DPB1, HLA-DRA, HLA-E, HNMT, HNRNPA1, HP1BP3, HPGD, HSF1, HSP90AB1, HSP90B1, HSPA1A, HSPA1B, HSPA8, HSPB1, HSPB2, HSPG2, HTRA1, HYI, ICAM1, ID1, IER3, IFI44L, IFIT3, IFITM2, IFNGR2, IFRD1, IGFBP3, IGFBP4, IGFBP5, IGFBP6, IGFBP7, IGSF6, IL6, IMPDH2, INSIG1, IRF1, ITGB1, ITIH5, ITM2B, JAK1, JUN, JUNB, JUND, KDELR2, KDM6B, KDSR, KLF2, KLF3, KLF4, KLF6, KLHDC2, KMT2E, KRAS, KRT1, KRT10, KRT14, KRT16, KRT5, KRT6A, KRT6B, KTN1, LAMP1, LARP6, LBH, LDHA, LDHB, LEPR, LGALS2, LGALS3, LIMD2, LIPA, LMCD1, LMNA, LRP10, LRRFIP1, LRRFIP2, LRRN4CL, LTBP4, LY6D, LYZ, MAFB, MAFF, MAMDC2, MAP1LC3A, MAP1LC3B, MAP3K8, MARCKSL1, MBP, MCL1, MCUB, MCUR1, MDH2, MDK, MEDAG, MEF2C, MEOX1, METTL9, MFAP2, MFAP4, MGP, MIF, MIMS2, MME, MMP12, MMP14, MMP19, MMP2, MMRN1, MPST, MRC1, MRPL17, MRPL20, MRPL4, MRPL51, MT-ATP6, MT-ATP8, MT-CO1, MT-CO2, MT-CO3, MT-ND4L, MT-ND5, MT1A, MT1M, MT1X, MT2A, MTCH1, MX1, MXRA8, MYADM, MYDGF, MYH11, MZT2B, NAMPT, NBL1, NDFIP1, NDUFA1, NDUFA3, NDUFB2, NDUFS6, NDUFS7, NDUFS8, NENF, NFE2L2, NFIA, NFIC, NFKBIA, NFKBID, NFKBIZ, NICOL1, NKG7, NME1, NME2, NPDC1, NPM1, NR3C1, NR4A1, NR4A2, NR4A3, NSD3, NT5C, NUDT4, NUPR1, OSTC, P4HB, PAM, PBXIP1, PCBP1, PCBP2, PCOLCE, PDE4B, PDGFRL, PER1, PET100, PFKFB3, PGAM1, PGK1, PGLS, PHLDA1, PI16, PID1, PIM3, PJA2, PKM, PLAC9, PLAUR, PLPP3, PLVAP, PNPLA2, PNRC1, PNRC2, POMP, POSTN, PPA1, PPFIBP1, PPIA, PPIB, PPM1G, PPP1CA, PPP1R10, PPP1R15A, PPP3CA, PPT1, PRDX1, PRELID1, PRELP, PRPF6, PRSS23, PRXL2C, PSAP, PSIP1, PSMB3, PSME1, PSME2, PTMS, PTOV1, PTPRA, PTPRC, QPCT, RAB13, RAB32, RAC1, RAMP3, RAN, RASD1, RASL11A, RBM17, RBM3, RBM8A, RCN2, REEP3, REL, RELB, RGCC, RGS16, RNASE1, RNASE4, RNASE6, RNF11, RNF130, RNF19A, RNF213, RPL10A, RPL11, RPL13, RPL15, RPL17, RPL18A, RPL23A, RPL26, RPL27, RPL27A, RPL28, RPL3, RPL35, RPL36AL, RPL39, RPL4, RPL9, RPLP0, RPLP1, RPLP2, RPS10, RPS11, RPS12, RPS15, RPS16, RPS17, RPS18, RPS19, RPS21, RPS23, RPS25, RPS26, RPS27A, RPS29, RPS3A, RPS4Y1, RPS5, RPS6, RPS9, RPSA, S100A10, S100A11, S100A14, S100A16, S100A2, S100A4, S100A6, S100A7, S100A8, S100A9, S100B, SAA1, SBDS, SCARA5, SCARB2, SEC62, SELE, SELENOF, SELENOK, SELENOP, SERP1, SERPINE1, SERPING1, SERPINH1, SERTAD1, SF3B5, SFN, SFRP2, SH3BP5, SKP1, SLBP, SLC25A24, SLC25A3, SLC25A5, SLC2A3, SLC40A1, SLIT3, SMCHD1, SMDT1, SNCG, SNX3, SNX9, SOCS1, SOCS3, SOD2, SOD3, SON, SORBS3, SOX4, SPAG9, SPARC, SPI1, SPINT2, SPRY1, SPTBN1, SPTSSA, SQSTM1, SRRM2, SRSF2, SRSF3, SRSF4, SSR3, ST13, STEAP4, STK17A, STMN2, STUB1, SUB1, SURF1, SYAP1, SYNE1, SYNE2, TAGAP, TCEA1, TENT5C, TFF3, TFPI, TGFBI, TGFBR2, THBS1, THBS2, THRA, THY1, TIMP1, TIMP3, TIPARP, TM4SF1, TMA7, TMBIM6, TMED2, TMED9, TMEM160, TMEM45A, TMSB10, TMSB4X, TMX4, TNFAIP3, TNFAIP6, TNXB, TOB2, TPM1, TPM2, TPSAB1, TPSB2, TPT1, TSC22D1, TSC22D3, TTC39C, TUBA1B, TUBB2A, TWIST2, TXN, TXNDC17, U2AF1, UAP1, UBA52, UBD, UQCRC1, UQCRH, VAMP8, VASN, VAT1, VIM, VPS37B, VPS4A, WTAP, XBP1, XG, YBX1, YBX3, YPEL2, YWHAH, YY1, ZC3H12A, ZC3HAV1, ZFAND5, ZFP36, ZFP36L1, ZFP36L2, ZNF331, ZYX

Column: 12943_2021_1419_MOESM23_ESM.xlsx-C6_DC-1-Unnamed_0; 12943_2021_1419_MOESM23_ESM.xlsx-C6_DC-1-Gene
Caption: chemokines CCL17 and CCL18, LTB, and TMSB4X (Thymosin beta-4) compared to nonlesional MF (Table S**22**)  Additional file 23: Table S22
Genes (277): ACP5, ACTB, ACTG1, ADIRF, AHNAK, ALOX15, ANKRD37, AQP3, ARL5B, ATF3, ATP5F1B, ATP5F1D, ATP5MC3, ATP5MG, ATP5MJ, AVPI1, BAG3, BCL2A1, BHLHE40, BIRC3, BRD2, BTG1, BTG2, C5AR1, CALR, CCDC80, CCL17, CCL2, CCL3, CCL3L1, CCL4, CCL4L2, CD163, CD1A, CD1B, CD37, CD40, CD52, CD55, CD83, CD9, CDC42EP3, CDKN1A, CEBPB, CEBPD, CFD, CHMP1B, CKS2, CLEC10A, CLU, COX5B, COX6A1, COX7B, COX8A, COXFA4, CREM, CRTAP, CSRNP1, CST7, CTSB, CTSH, CXCL1, CXCL2, CXCL3, CXCL8, CYBA, DAB2, DCN, DDIT4, DDOST, DDX3X, DMKN, DNAJA1, DNAJB1, DSP, DST, DUSP2, EGR1, EIF4A3, EIF5, EMP3, ENO1, ETS2, ETV3, EVL, EZR, F13A1, FABP5, FBP1, FCER1A, FCGR2A, FILIP1L, FKBP1A, FOLR2, FOSB, FTH1, G0S2, GADD45B, GGT5, GLA, GLIPR2, GNB2, GPI, GPR183, GSN, HERPUD1, HLA-DQB1, HMGN1, HSP90AA1, HSP90AB1, HSPA1A, HSPA1B, HSPA6, HSPD1, HSPH1, ICAM1, ID2, IER3, IFI27, IFI44L, IFI6, IFITM1, IFITM2, IL1B, IL1R2, IL1RN, IL32, IL4I1, INSIG1, IVNS1ABP, KDM6B, KLF4, KRT1, KRT10, KRT15, KRT16, KRT2, KRT6A, KRTDAP, LAP3, LDHA, LGALS3, LGALS7B, LGMN, LIMD2, LIPA, LTB, LYZ, MAFF, MCL1, MGP, MIF, MMP12, MMP19, MMP9, MNDA, MS4A7, MT-ND3, MT-ND4L, MT-ND5, MT-ND6, MTSS1, MX1, NAMPT, NDRG2, NFE2L2, NFKB1, NFKBIA, NFKBID, NFKBIZ, NLRP3, NR4A1, NR4A2, NR4A3, NRP2, NUPR1, P4HB, PAPSS2, PDE4B, PDIA3, PDIA4, PFKFB3, PFKP, PFN1, PGAM1, PGK1, PHACTR1, PIM3, PKM, PLAUR, PLEK, PLIN2, PLTP, PNRC1, POLR1F, PPA1, PPIF, PPP1R10, PPP1R14A, PPP1R15A, PSME2, PTGS2, PTMS, QPCT, QSOX1, RAC1, RANBP1, RASGEF1B, RBM3, REL, RGCC, RGS16, RILPL2, RNASE1, RNF144B, RPL23A, RPL27, RPL27A, RPL35, RPL37A, RPS27, RPS29, RPS4Y1, RSRP1, S100A2, S100A7, S100A8, S100A9, SAT1, SEC61G, SELENOH, SELENOK, SELENOP, SERPINA1, SERTAD1, SGK1, SH3BP5, SLC16A3, SLC27A3, SLC38A2, SLC40A1, SOCS3, SOD2, SPARCL1, SPI1, SPINT2, SQSTM1, SRGN, STX11, SYNGR2, TAGAP, TGIF1, THAP2, TIPARP, TMED9, TMSB10, TNFAIP2, TNFAIP3, TRAF1, TUBA1B, TXNDC17, TYMP, UBB, UBC, UCP2, UQCRFS1, VDAC1, VEGFA, VPS37B, VSIG4, ZC3H12A, ZFAND5, ZFP36, ZFP36L1, ZFP36L2, ZNF267, ZNF331

Column: 12943_2021_1419_MOESM23_ESM.xlsx-C7_EC-1-Unnamed_0; 12943_2021_1419_MOESM23_ESM.xlsx-C7_EC-1-Gene
Caption: chemokines CCL17 and CCL18, LTB, and TMSB4X (Thymosin beta-4) compared to nonlesional MF (Table S**22**)  Additional file 23: Table S22
Genes (229): A2M, ABRACL, ADAM15, ADAMTS4, ADRB2, AHNAK, AKR1C1, ALPL, ANXA2, ANXA5, AREG, ARHGDIB, ARL6IP1, ARPC1B, ARPC3, ATF3, ATP1B3, ATP5F1E, ATP5MF, ATP5MG, BAG3, BIRC3, BRD2, BSG, BTG2, C1orf54, CALCOCO2, CALCRL, CALR, CAV1, CAVIN3, CBR3, CCDC85B, CCL14, CCL18, CCL2, CD151, CD59, CD83, CDKN1A, CEBPD, CFL1, CH25H, CKS2, CLDN15, CLDN5, CLU, CNIH1, COL15A1, COL18A1, COL4A1, COL4A2, COX6C, CRIP1, CSF2RB, CSF3, CSRNP1, CST3, CTNNAL1, CTSB, CTSS, CXCL12, CXCL2, CXCL3, CYBA, CYP1B1, CYTL1, DDX3X, DMKN, DNAJA1, DNAJB1, DNAJB4, DYNLL1, EGR1, EMP1, ENG, ENO1, EPAS1, FABP5, FBN1, FKBP1A, FOSB, FSTL1, G0S2, GADD45B, GIMAP7, GLA, GRN, GTF2B, H2AZ1, H3-3B, HBEGF, HEG1, HLA-E, HNRNPA2B1, HSP90AA1, HSP90AB1, HSPA5, HSPA8, HSPD1, HSPG2, HYAL2, ICAM1, ID1, IER3, IFIT1, IFIT2, IFIT3, IGFBP7, IL6, INSIG1, IRF1, ITGB1, ITM2A, ITM2B, JUN, JUNB, KLF10, KLF2, KLF4, KRT1, KRT10, KRT15, KRT16, KRT6A, LAMB1, LGALS1, LGALS3, LGALS9, LRG1, MAFF, MALL, MAP3K8, MAT2A, MIF, MRPL33, MT-ND3, MT-ND4L, MT-ND6, MT2A, MX1, MYC, MYL12B, MYL9, NFKBIA, NFKBID, NFKBIZ, NHERF2, NR4A1, NR4A2, P4HB, PDIA3, PDK4, PFN1, PGAM1, PHLDA1, PKM, PLAT, PLK2, PLPP1, POMP, PON2, POSTN, PPIB, PPP1R10, PPP1R15A, PRCP, PRSS23, RAI14, RAMP3, RBP7, RCAN1, RDX, REL, RGS16, RND1, RPL10, RPL8, RPN2, RPS29, RPS4Y1, RSRP1, S100A11, S100A2, S100A6, S100A7, S100A8, S100A9, SAT1, SCAND1, SELP, SERF2, SERPINB4, SERTAD1, SGK1, SH3BGRL3, SLAMF1, SLC6A6, SLCO2A1, SOCS3, SOD2, SOX17, SPARC, SRGN, TAGLN, THBD, THBS1, THY1, TIFA, TM4SF1, TMED9, TMSB10, TNFAIP3, TPM4, TSC22D1, TSPAN3, TXNIP, TYMP, UBC, UQCR11, VDAC1, VWA1, VWF, WARS1, WSB1, ZC3H12A, ZFP36, ZFP36L1, ZNF385D

Column: 12943_2021_1419_MOESM23_ESM.xlsx-C8_MPh-Unnamed_0; 12943_2021_1419_MOESM23_ESM.xlsx-C8_MPh-Gene
Caption: chemokines CCL17 and CCL18, LTB, and TMSB4X (Thymosin beta-4) compared to nonlesional MF (Table S**22**)  Additional file 23: Table S22
Genes (249): ACTB, ADA2, AHNAK, ALOX15, ALOX5AP, ANXA2, APOC1, APOE, ARHGAP5, ARHGDIB, ARL4A, ATF3, ATOX1, ATP1B1, ATP5F1D, BIRC3, BRD2, BTG1, BTG2, C1QA, C5AR1, CAPG, CCDC80, CCL13, CCL17, CCL18, CCL2, CCL24, CCL3, CCL4, CCL4L2, CD36, CD52, CD74, CD83, CDKN1A, CEBPB, CEBPD, CFL1, CFLAR, CHMP1B, CKS2, CLEC7A, COL1A1, COL1A2, CORO1A, CORO1B, COX5A, COX5B, CREM, CRIP1, CSRNP1, CTSH, CTSK, CXCL1, CXCL12, CXCL14, CXCL2, CXCL3, CXCL8, CXCL9, CYBA, DAB2, DCN, DDIT4, DDX24, DDX3X, DDX5, DMKN, DNAJA1, DNAJB1, DNPH1, DSP, DUSP1, DUSP2, EGFL7, EGR1, EIF1, EIF4A3, ELF1, EMP1, ENO1, FABP5, FCGR2B, FCGR3A, FCGRT, FILIP1L, FOLR2, FOS, FOSB, FXYD6, GADD45B, GGT5, GLA, GNG2, GPR183, GSN, GYPC, H3-3B, HBEGF, HERPUD1, HLA-DMB, HLA-DPA1, HLA-DPB1, HLA-DQA1, HLA-DQB1, HLA-DRA, HLA-DRB1, HNRNPU, HPGDS, HSP90AA1, HSP90AB1, HSPA1A, HSPA1B, HSPD1, HSPH1, ICAM1, IER2, IER3, IFITM1, IFITM2, IFITM3, IL18BP, IL1B, IL4I1, INSIG1, IVNS1ABP, JUN, JUNB, KDM6B, KLF4, KLF6, KRT1, KRT10, KRT15, KRT16, KRT6A, KRTDAP, LDHA, LGALS1, LGALS2, LGALS7B, LIMD2, LIMS1, LST1, LTB, LUC7L3, LYVE1, LYZ, MAFF, MAMDC2, MAN1A1, MAT2A, MCL1, MEF2C, MGP, MIF, MMP19, MMP9, MT-ND3, MT-ND4L, MT-ND6, MT1X, MX1, MYL9, NAMPT, NEU1, NFE2L2, NFKBIA, NFKBID, NFKBIZ, NLRP3, NR4A1, NR4A2, NR4A3, NUPR1, PAPSS2, PERP, PFKP, PFN1, PHACTR1, PKM, PLAAT3, PLAUR, PMP22, PPP1R10, PPP1R15A, PPP1R15B, PRDX1, PSME2, RAMP1, RANBP1, RASGEF1B, REL, RGCC, RGS16, RHOB, RNASE1, RPL23A, RPS29, RSRP1, S100A11, S100A13, S100A2, S100A7, S100A8, S100A9, SCAND1, SELENOK, SELENOP, SERPINA1, SERTAD1, SGK1, SH3BGRL3, SLC38A2, SNX6, SOD2, SPARC, SPI1, SQSTM1, STAT1, SYNGR2, TAGAP, TAMALIN, TIPARP, TMSB10, TMSB4X, TNF, TNFAIP3, TNFSF13B, TOB2, TPM4, TTN, TTYH3, TUBB2A, TYMP, UBB, UBC, UBD, USP36, VAMP5, VEGFA, VSIG4, WLS, ZC3H12A, ZFP36, ZFP36L1, ZFP36L2, ZNF331
